Gene lists read by software from the paper's tables and supplementary files (Rummagene). Names were converted to human gene symbols, whatever the organism studied; row order is not kept.

Genes (6): IL10 IFNGR1 HLA-C IL12RB2 ADO TBXT
Column: v319.xml-Table_2-Gene

Genes (13): SHANK3 HLA-C ZSCAN16 VSTM2B VDR ANKRD55 SLCO4A1 SEMA6A DDX60L CYP26A1 NTRK3 OSBPL5 RIN2
Column: v319.xml-Table_3-Gene

Paper: PMC10529450
